Gene lists read by software from the paper's tables and supplementary files (Rummagene). Names were converted to human gene symbols, whatever the organism studied; row order is not kept.

Genes (10): ATF4, ATF6B, EDEM2, GANAB, HSPA1A, P4HB, SEC23B, SKP1, SSR2, SSR4
Column: elife-75473-supp2.doc-0-gene_id; elife-75473-supp2.doc-0-gene_name
Caption: ATF6B were among the top upregulated mRNAs related to protein processing in ER pathway (**Supplementary file 2**)  Top 10 upregulated genes related to hsa04141

Genes (10): ELOC, HERC3, MGRN1, SAE1, SKP1, TRIM32, UBA3, UBE2C, UBE2E1, UBE2K
Column: elife-75473-supp3.doc-0-gene_id; elife-75473-supp3.doc-0-gene_name
Caption: 1b. The most significantly upregulated mRNAs including UBA3, UBE2E1, and HERC3 were listed in **Supplementary file 3**  Top 10 upregulated genes related to hsa04120

Paper: PMC9553212
